Paper: PMC3130134
Source: Rummagene, which extracts columns of genes from supplementary tables. Genes are given as human symbols even where the study used another organism, and not in the table's order.

Column: v1.xml-Table_1-GeneSymbol
Genes (6): FOLR2, HDAC4, MYC, PIK3R1, PTK2, STAT1
